Paper: PMC12867332 (part 1 of 2)
Source: Rummagene, which extracts columns of genes from supplementary tables. Genes are given as human symbols even where the study used another organism, and not in the table's order.

Column: pgen.1012034.s007.xlsx-Munka1-Unnamed_1
Genes (317): ABCB4 ABHD14B ABHD5 ABT1 ACBD3 ADAM11 ADD1 ALAS1 AMN AMZ2 ANKRD44 ANO10 AP1G1 APMAP ARHGAP27 ARHGAP8 ARL4A ARSG ATRIP ATXN1L BAG5 BANK1 BCL11A BEND5 BHLHE22 BLK BPTF BTLA BTN1A1 BTN2A1 BTN2A2 BTN3A1 BTN3A2 BTN3A3 C17orf58 C18orf54 C1QL1 CABYR CALB2 CAMP CCDC150 CCDC170 CCDC43 CCDC68 CCDC71 CD22 CD248 CD40 CD74 CD79A CD79B CD83 CDC42BPB CDR2 CHN1 CHST4 CLDN10 CLEC3B CMTR2 CNMD CNTN5 COBLL1 COL19A1 COL7A1 COQ8A CR2 CTSA CXCR5 CYP7B1 DBF4B DCC DHODH DHRS12 DHX38 DIMT1 DNAH1 DNAH7 DNAJC3 DNTTIP1 DUSP7 DYNAP DZIP1 EBF1 ECHDC2 EDA EFTUD2 EIF5 ESR1 EXOSC7 FAM53A FBLN7 FBXW12 FCER2 FCRLA FGFR3 FZD2 GABBR1 GALNT10 GGA2 GJC1 GLT8D1 GLYCTK GNL3 GPR62 GPX1 GPX6 GTF3C3 H1-5 H2AC11 H2AC13 H2BC11 H2BC12 H2BC13 H2BC15 H2BC5 H3-3A H3C12 H4C11 H4C3 H4C8 HAUS3 HECW2 HMGN4 HMGXB4 HMHB1 HP HPR HS6ST3 HVCN1 HYDIN IHO1 IL11RA IP6K2 IPO11 IST1 ITIH1 ITIH3 ITIH4 ITPR1 KCNJ10 KCTD16 KIAA1143 KIF15 KIF2A KLHDC8B KMO KPNA2 LAMB2 LAMC1 LEF1 LETM1 LIN9 LRRC70 MAP4 MAPT MARVELD3 MAS1L MBD2 MEF2C MEIOC MFAP3 MS4A1 MUSTN1 MYO1B NCAM1 NCKIPSD NCOA5 NEK4 NELFA NISCH NKAPL NME6 NSD2 NT5DC2 OLFM4 OR10C1 OR11A1 OR12D3 OR14J1 OR2B2 OR2B3 OR2B6 OR2H1 OR2H2 OR2J1 OR2J2 OR2J3 OR2W1 OR5V1 OVGP1 P4HTM PARP1 PARP2 PARP3 PBRM1 PCDH8 PCYT1B PDK3 PGAP1 PGBD1 PHLPP2 PKHD1 PLTP PLXNB1 PMFBP1 POLA1 POLI POM121L2 POTEC PPM1M PRKAR1A PRKAR2A PRKCD PRR16 PRR5-ARHGAP8 PRSS16 PSMA4 PSMD12 PSMD14 PTPRD PYCR2 QRICH1 RAB27B RCOR1 RFT1 RRP9 SATB1 SCAND3 SCAP SEL1L3 SFMBT1 SHISA5 SLC12A5 SLC16A7 SLC17A3 SLC26A6 SLC35G1 SLC38A11 SLC39A10 SLC7A8 SNRK SORCS3 SPCS1 STAB1 STAP1 STARD6 STIMATE STIMATE-MUSTN1 STK17B STUM SYTL2 TANK TAT TCAIM TCL1A TGM4 THSD7A TIMELESS TKT TMA7 TMEM106B TMEM42 TNIP2 TNNC1 TNNC2 TOPAZ1 TRAF3 TRAM2 TREX1 TRIM27 TRIM38 TSPAN13 TSSC4 TWF2 TXNL4B UBD UCN2 UGGT2 ULK1 UQCC5 VAC14 VIPR1 VPREB3 VWDE WDR6 WDR82 WNT5B XRCC6 YIPF5 ZFHX3 ZKSCAN3 ZKSCAN4 ZKSCAN7 ZKSCAN8 ZMIZ2 ZNF165 ZNF184 ZNF19 ZNF197 ZNF23 ZNF311 ZNF322 ZNF35 ZNF391 ZNF445 ZNF501 ZNF502 ZNF589 ZNF660 ZNF75D ZNF821 ZNF852 ZSCAN12 ZSCAN16 ZSCAN23 ZSCAN31 ZSCAN9

Column: pgen.1012034.s007.xlsx-Munka1-Unnamed_2
Genes (335): ABCB4 ABHD14B ABHD5 ABT1 ACBD3 ADAM11 ADD1 ALAS1 AMN AMZ2 ANKRD44 ANO10 AP1G1 APMAP ARHGAP27 ARHGAP8 ARL4A ARSG ATRIP ATXN1L BAG5 BANK1 BCL11A BEND5 BHLHE22 BLK BPTF BTLA BTN1A1 BTN2A1 BTN2A2 BTN3A1 BTN3A2 BTN3A3 C17orf58 C18orf54 C1QL1 CABYR CALB2 CAMP CCDC150 CCDC170 CCDC43 CCDC68 CCDC71 CD22 CD248 CD40 CD74 CD79A CD79B CD83 CDC42BPB CDR2 CHN1 CHST4 CLDN10 CLEC3B CMTR2 CNMD CNTN5 COBLL1 COL19A1 COL7A1 COQ8A CR2 CTSA CXCR5 CYP7B1 DBF4B DCC DCP1A DHODH DHRS12 DHX38 DIMT1 DNAH1 DNAH7 DNAJC3 DNTTIP1 DUSP7 DYNAP DZIP1 EBF1 ECHDC2 EDA EFTUD2 EIF5 ESR1 EXOSC7 FAM53A FBLN7 FBXW12 FCER2 FCRLA FGFR3 FZD2 GABBR1 GALNT10 GGA2 GJC1 GLT8D1 GLYCTK GNL3 GPR62 GPX1 GPX6 GTF3C3 H1-5 H2AC11 H2AC13 H2AC14 H2AC15 H2AC16 H2AC17 H2AC4 H2BC11 H2BC12 H2BC13 H2BC14 H2BC15 H2BC17 H2BC5 H3-3A H3C10 H3C11 H3C12 H3C2 H3C3 H3C6 H4C11 H4C12 H4C13 H4C2 H4C3 H4C5 H4C8 HAUS3 HECW2 HMGN4 HMGXB4 HMHB1 HP HPR HS6ST3 HVCN1 HYDIN IHO1 IL11RA IP6K2 IPO11 IST1 ITIH1 ITIH3 ITIH4 ITPR1 KCNJ10 KCTD16 KIAA1143 KIF15 KIF2A KLHDC8B KMO KPNA2 LAMB2 LAMC1 LEF1 LETM1 LIN9 LRRC70 MAP4 MAPT MARVELD3 MAS1L MBD2 MEF2C MEIOC MFAP3 MS4A1 MUSTN1 MYO1B NCAM1 NCKIPSD NCOA5 NEK4 NELFA NISCH NKAPL NME6 NSD2 NT5DC2 OLFM4 OR10C1 OR11A1 OR12D2 OR12D3 OR14J1 OR2B2 OR2B3 OR2B6 OR2H1 OR2H2 OR2J1 OR2J2 OR2J3 OR2W1 OR5V1 OVGP1 P4HTM PARP1 PARP2 PARP3 PBRM1 PCDH8 PCYT1B PDK3 PGAP1 PGBD1 PHLPP2 PKHD1 PLTP PLXNB1 PMFBP1 POLA1 POLI POM121L2 POTEC PPM1M PRKAR1A PRKAR2A PRKCD PRR16 PRR5-ARHGAP8 PRSS16 PSMA4 PSMD12 PSMD14 PTPRD PYCR2 QRICH1 RAB27B RCOR1 RFT1 RRP9 SATB1 SCAND3 SCAP SEL1L3 SFMBT1 SHISA5 SLC12A5 SLC16A7 SLC17A3 SLC26A6 SLC35G1 SLC38A11 SLC39A10 SLC7A8 SNRK SORCS3 SPCS1 STAB1 STAP1 STARD6 STIMATE STIMATE-MUSTN1 STK17B STUM SYTL2 TANK TAT TCAIM TCL1A TGM4 THSD7A TIMELESS TKT TMA7 TMEM106B TMEM42 TNIP2 TNNC1 TNNC2 TOPAZ1 TRAF3 TRAM2 TREX1 TRIM27 TRIM38 TSPAN13 TSSC4 TWF2 TXNL4B UBD UCN2 UGGT2 ULK1 UQCC5 VAC14 VIPR1 VPREB3 VWDE WDR6 WDR82 WNT5B XRCC6 YIPF5 ZFHX3 ZKSCAN3 ZKSCAN4 ZKSCAN7 ZKSCAN8 ZMIZ2 ZNF165 ZNF184 ZNF19 ZNF197 ZNF23 ZNF311 ZNF322 ZNF35 ZNF391 ZNF445 ZNF501 ZNF502 ZNF589 ZNF660 ZNF75D ZNF821 ZNF852 ZSCAN12 ZSCAN16 ZSCAN23 ZSCAN31 ZSCAN9

Column: pgen.1012034.s007.xlsx-Munka1-Unnamed_9
Genes (336): ABCB4 ABHD14B ABHD5 ABT1 ACBD3 ADAM11 ADD1 ALAS1 AMN AMZ2 ANKRD44 ANO10 AP1G1 APMAP ARHGAP27 ARHGAP8 ARL4A ARSG ATRIP ATXN1L BAG5 BANK1 BCL11A BEND5 BHLHE22 BLK BPTF BTLA BTN1A1 BTN2A1 BTN2A2 BTN3A1 BTN3A2 BTN3A3 C17orf58 C18orf54 C1QL1 CABYR CALB2 CAMP CCDC150 CCDC170 CCDC43 CCDC68 CCDC71 CD22 CD248 CD40 CD74 CD79A CD79B CD83 CDC42BPB CDR2 CHN1 CHST4 CLDN10 CLEC3B CMTR2 CNMD CNTN5 COBLL1 COL19A1 COL7A1 COQ8A CR2 CTSA CXCR5 CYP7B1 DBF4B DCC DCP1A DHODH DHRS12 DHX38 DIMT1 DNAH1 DNAH7 DNAJC3 DNTTIP1 DUSP7 DYNAP DZIP1 EBF1 ECHDC2 EDA EFTUD2 EIF5 ESR1 EXOSC7 FAM53A FBLN7 FBXW12 FCER2 FCRLA FGFR3 FNDC3A FZD2 GABBR1 GALNT10 GGA2 GJC1 GLT8D1 GLYCTK GNL3 GPR62 GPX1 GPX6 GTF3C3 H1-5 H2AC11 H2AC13 H2AC14 H2AC15 H2AC16 H2AC17 H2AC4 H2BC11 H2BC12 H2BC13 H2BC14 H2BC15 H2BC17 H2BC5 H3-3A H3C10 H3C11 H3C12 H3C2 H3C3 H3C6 H4C11 H4C12 H4C13 H4C2 H4C3 H4C5 H4C8 HAUS3 HECW2 HMGN4 HMGXB4 HMHB1 HP HPR HS6ST3 HVCN1 HYDIN IHO1 IL11RA IP6K2 IPO11 IST1 ITIH1 ITIH3 ITIH4 ITPR1 KCNJ10 KCTD16 KIAA1143 KIF15 KIF2A KLHDC8B KMO KPNA2 LAMB2 LAMC1 LEF1 LETM1 LIN9 LRRC70 MAP4 MAPT MARVELD3 MAS1L MBD2 MEF2C MEIOC MFAP3 MS4A1 MUSTN1 MYO1B NCAM1 NCKIPSD NCOA5 NEK4 NELFA NISCH NKAPL NME6 NSD2 NT5DC2 OLFM4 OR10C1 OR11A1 OR12D2 OR12D3 OR14J1 OR2B2 OR2B3 OR2B6 OR2H1 OR2H2 OR2J1 OR2J2 OR2J3 OR2W1 OR5V1 OVGP1 P4HTM PARP1 PARP2 PARP3 PBRM1 PCDH8 PCYT1B PDK3 PGAP1 PGBD1 PHLPP2 PKHD1 PLTP PLXNB1 PMFBP1 POLA1 POLI POM121L2 POTEC PPM1M PRKAR1A PRKAR2A PRKCD PRR16 PRR5-ARHGAP8 PRSS16 PSMA4 PSMD12 PSMD14 PTPRD PYCR2 QRICH1 RAB27B RCOR1 RFT1 RRP9 SATB1 SCAND3 SCAP SEL1L3 SFMBT1 SHISA5 SLC12A5 SLC16A7 SLC17A3 SLC26A6 SLC35G1 SLC38A11 SLC39A10 SLC7A8 SNRK SORCS3 SPCS1 STAB1 STAP1 STARD6 STIMATE STIMATE-MUSTN1 STK17B STUM SYTL2 TANK TAT TCAIM TCL1A TGM4 THSD7A TIMELESS TKT TMA7 TMEM106B TMEM42 TNIP2 TNNC1 TNNC2 TOPAZ1 TRAF3 TRAM2 TREX1 TRIM27 TRIM38 TSPAN13 TSSC4 TWF2 TXNL4B UBD UCN2 UGGT2 ULK1 UQCC5 VAC14 VIPR1 VPREB3 VWDE WDR6 WDR82 WNT5B XRCC6 YIPF5 ZFHX3 ZKSCAN3 ZKSCAN4 ZKSCAN7 ZKSCAN8 ZMIZ2 ZNF165 ZNF184 ZNF19 ZNF197 ZNF23 ZNF311 ZNF322 ZNF35 ZNF391 ZNF445 ZNF501 ZNF502 ZNF589 ZNF660 ZNF75D ZNF821 ZNF852 ZSCAN12 ZSCAN16 ZSCAN23 ZSCAN31 ZSCAN9

Column: pgen.1012034.s014.xlsx-Munka1-Unnamed_2
Genes (1960): A1BG AAMDC AARSD1 ABHD14B ABO ACAA1 ACADM ACADSB ACAN ACE ACHE ACOT13 ACOX1 ACP1 ACP5 ACP6 ACRBP ACRV1 ACTA2 ACVRL1 ACY1 ACY3 ACYP1 ADA ADA2 ADAM12 ADAM15 ADAM22 ADAM23 ADAM8 ADAM9 ADAMTS1 ADAMTS13 ADAMTS15 ADAMTS16 ADAMTS4 ADAMTS8 ADAMTSL2 ADAMTSL4 ADAMTSL5 ADD1 ADGRB3 ADGRD1 ADGRE1 ADGRE2 ADGRE5 ADGRG1 ADH1B ADH4 ADIPOQ ADM AFAP1 AFM AFP AGER AGR2 AGR3 AGRN AGT AGXT AHCY AHNAK AHNAK2 AHSG AHSP AIF1 AIF1L AKAP12 AKR1B1 AKR1C4 AKR7L AKT3 ALCAM ALDH1A1 ALDH2 ALDH3A1 ALDH5A1 ALPP AMBN AMBP AMIGO1 AMIGO2 AMN AMOTL2 AMPD3 AMY2A AMY2B ANG ANGPT1 ANGPT2 ANGPTL1 ANGPTL2 ANGPTL3 ANGPTL4 ANGPTL7 ANKMY2 ANKRD54 ANPEP ANXA1 ANXA10 ANXA11 ANXA2 ANXA3 ANXA4 ANXA5 AOC1 AOC3 AP1G2 AP3B1 APBB1IP APCS APEX1 APOA1 APOA2 APOA4 APOBR APOC1 APOD APOE APOF APOH APOL1 APOM APP APPL2 APRT ARB2A AREG ARFIP1 ARG1 ARG2 ARHGAP25 ARHGAP45 ARHGEF10 ARHGEF5 ARL2BP ARSA ARSB ART3 ART5 ASAH1 ASAH2 ASGR1 ASGR2 ASPN ASPSCR1 ASRGL1 ATG16L1 ATOX1 ATP1B1 ATP5IF1 ATP6V1G2 ATRAID ATRN ATXN10 ATXN2L ATXN3 AXIN1 AXL AZU1 B3GNT7 B4GALT1 B4GAT1 BACC1 BACH1 BAG3 BAIAP2 BAMBI BANK1 BAX BCAM BCAN BCAT1 BCHE BCL2 BCL2L15 BCR BGLAP BID BIN2 BLMH BLNK BLVRB BMP10 BMP4 BMP6 BMPER BNIP3L BOC BOLA1 BPIFA2 BPIFB1 BPIFB2 BRAP BRD2 BRSK2 BSG BST1 BST2 BTC BTD BTN1A1 BTN2A1 BTN3A2 C19orf12 C1QA C1QL2 C1QTNF1 C1QTNF5 C1QTNF6 C1QTNF9 C1R C1RL C1S C1orf56 C2 C2CD2L C2orf69 C3 C4BPB C5 C6orf58 C7 C8B C9 CA1 CA11 CA12 CA13 CA14 CA2 CA3 CA4 CA5A CA6 CA9 CACNB3 CACYBP CALB1 CALB2 CALCA CALCB CALCOCO1 CALCOCO2 CAMKK1 CANT1 CAPG CAPN3 CAPS CARHSP1 CASP10 CASP3 CASP7 CASP8 CASP9 CAT CBLIF CBLN4 CBS CCDC134 CCDC50 CCDC80 CCL11 CCL13 CCL14 CCL15 CCL16 CCL17 CCL18 CCL19 CCL2 CCL20 CCL21 CCL22 CCL23 CCL24 CCL25 CCL26 CCL27 CCL28 CCL3 CCL4 CCL5 CCL7 CCL8 CCN1 CCN2 CCN3 CCN4 CCN5 CCS CD101 CD109 CD14 CD160 CD164 CD164L2 CD177 CD1C CD200 CD200R1 CD207 CD209 CD22 CD226 CD244 CD248 CD27 CD274 CD276 CD28 CD2AP CD300A CD300C CD300E CD300LF CD300LG CD302 CD33 CD34 CD36 CD38 CD4 CD40 CD46 CD48 CD5 CD55 CD58 CD59 CD5L CD6 CD63 CD7 CD70 CD72 CD79B CD80 CD83 CD84 CD86 CD8A CD93 CDA CDC27 CDCP1 CDH1 CDH15 CDH17 CDH2 CDH23 CDH3 CDH5 CDH6 CDHR1 CDHR2 CDHR5 CDKN1A CDNF CDON CDSN CEACAM1 CEACAM16 CEACAM19 CEACAM20 CEACAM21 CEACAM5 CEACAM6 CEACAM8 CEBPB CELA2A CELA3A CELSR2 CEMIP2 CEP112 CEP170 CEP20 CEP43 CEP85 CES1 CES3 CETN3 CFB CFD CFH CFHR2 CFHR4 CFHR5 CFI CGA CGREF1 CHAC2 CHAD CHCHD10 CHCHD6 CHGA CHGB CHI3L1 CHIT1 CHL1 CHLSN CHMP1A CHMP6 CHRDL2 CIAPIN1 CILP CKAP4 CLEC10A CLEC11A CLEC12A CLEC14A CLEC1A CLEC1B CLEC3B CLEC4G CLEC4M CLEC5A CLEC7A CLGN CLIC5 CLIP2 CLMP CLPS CLSTN2 CLSTN3 CLU CLUL1 CNDP1 CNP CNPY4 CNTN1 CNTN2 CNTN3 CNTN4 CNTN5 CNTNAP2 CNTNAP4 COCH COL15A1 COL18A1 COL1A1 COL24A1 COL28A1 COL2A1 COL3A1 COL4A1 COL5A1 COL6A3 COL9A1 COLEC12 COMMD1 COMP COMT COQ7 CPA1 CPA2 CPA4 CPB1 CPB2 CPE CPM CPOX CPPED1 CPQ CPTP CPVL CPXM1 CPXM2 CR1 CR2 CRACR2A CRADD CREG1 CRELD1 CRELD2 CRH CRHBP CRIM1 CRIP2 CRIPTO CRISP2 CRISP3 CRNN CRTAC1 CRTAM CRYBB1 CRYGD CRYM CRYZL1 CSF1 CSF1R CSF2 CSF2RB CSF3 CSF3R CSPG4 CST1 CST3 CST5 CST6 CST7 CSTB CTBS CTF1 CTHRC1 CTRB1 CTRC CTRL CTSB CTSC CTSD CTSE CTSF CTSH CTSL CTSO CTSS CTSV CTSZ CWC15 CX3CL1 CXADR CXCL1 CXCL10 CXCL11 CXCL12 CXCL13 CXCL14 CXCL16 CXCL17 CXCL5 CXCL6 CXCL8 CXCL9 CYB5R2 CYTL1 DAG1 DAPK2 DAPP1 DARS1 DBH DBI DBN1 DBNL DCBLD2 DCC DCN DCTD DCTPP1 DCXR DDAH1 DDC DDHD2 DDR1 DDT DECR1 DFFA DGCR6 DHRS4L2 DKK1 DKK3 DKK4 DKKL1 DLK1 DLL1 DMP1 DNAJA4 DNAJB1 DNAJB6 DNAJC21 DNAJC6 DNER DNM1 DNMBP DNPH1 DOC2B DOK2 DPEP1 DPEP2 DPP10 DPP4 DPP6 DPP7 DPT DPY30 DRAXIN DRC8 DSC2 DSCAM DSG2 DSG3 DSG4 DTD1 DTNB DTX3 DTYMK DUSP29 DXO DYNLT1 EBAG9 ECE1 ECHDC3 ECHS1 ECI2 ECM1 EDAR EDDM3B EDF1 EDIL3 EDN1 EFCAB14 EFEMP1 EFHD1 EFNA1 EGF EGFL7 EGFLAM EGFR EGLN1 EHBP1 EHD3 EIF2AK2 EIF2AK3 EIF4B EIF4G3 ELN ELOA ENAH ENDOU ENG ENO1 ENO2 ENO3 ENPEP ENPP2 ENPP5 ENPP6 ENPP7 ENSA ENTPD2 ENTPD5 ENTPD6 ENTR1 EPCAM EPGN EPHA1 EPHA2 EPHA4 EPHB4 EPHB6 EPHX2 EPO EPPK1 EPS8L2 ERBB2 ERBB3 ERBB4 ERC2 EREG ERI1 ERMAP ERN1 ERP44 ESAM ESM1 ESYT2 EVI5 EXTL1 EZR F10 F11 F11R F12 F13B F2 F2R F3 F7 FABP1 FABP2 FABP3 FABP4 FABP6 FABP9 FADD FAM13A FAM171B FAM20A FAM3B FAM3C FAM3D FAP FARSA FAS FASLG FBLN2 FBN2 FBP1 FCAMR FCAR FCER1A FCER2 FCGR2A FCGR2B FCGR3B FCN1 FCN2 FCRL1 FCRL2 FCRL3 FCRL5 FCRL6 FCRLB FDX1 FES FETUB FGA FGF2 FGF21 FGF23 FGF5 FGFBP1 FGFBP2 FGFBP3 FGFR2 FGFR4 FGL1 FGR FHIT FIS1 FKBP1B FKBP4 FKBP5 FKBP7 FKBPL FLRT2 FLT1 FLT3 FLT3LG FLT4 FN1 FNDC1 FNTA FOLH1 FOLR1 FOLR2 FOLR3 FOXJ3 FOXO1 FRZB FSHB FST FSTL1 FSTL3 FTCD FUCA1 FUOM FURIN FUT8 FXN FXYD5 GAL GALNT10 GALNT2 GALNT3 GALNT5 GALNT7 GART GAS2 GAS6 GASK1A GATD3 GBP1 GBP2 GBP4 GC GCHFR GCLM GCNT1 GDF15 GDNF GFAP GFER GFRA1 GFRA2 GFRA3 GFRAL GGACT GGCT GGH GGT1 GGT5 GHR GHRL GIMAP7 GIMAP8 GIP GIPC2 GIPC3 GIT1 GKN1 GLB1 GLO1 GLRX GLRX5 GLT8D2 GM2A GMFG GMPR GMPR2 GNAS GNLY GNPDA1 GNPDA2 GOLGA3 GOLM2 GORASP2 GOT1 GP1BA GP1BB GP2 GP5 GP6 GPA33 GPC1 GPC5 GPD1 GPHA2 GPI GPIHBP1 GPNMB GPR158 GPR15LG GPR37 GPRC5C GRAP2 GRHPR GRIK2 GRK5 GRN GRP GRPEL1 GSN GSR GSTA1 GSTA3 GSTM4 GSTP1 GSTT2B GUCA2A GUSB GYS1 GZMA GZMB GZMH HADH HAGH HAVCR1 HAVCR2 HBEGF HBQ1 HBZ HCLS1 HDDC2 HDGF HDGFL2 HEBP1 HEG1 HEXIM1 HGF HGFAC HIP1 HIP1R HLA-A HLA-DRA HLA-E HMBS HMCN2 HMOX1 HMOX2 HNMT HPCAL1 HPGDS HPSE HRC HRG HS1BP3 HS3ST3B1 HS6ST1 HSBP1 HSD17B14 HSDL2 HSPA1A HSPA2 HSPB1 HSPG2 HYAL1 HYOU1 ICAM1 ICAM2 ICAM3 ICAM4 ICAM5 ICOSLG IDI2 IDO1 IDUA IFI30 IFIT3 IFNAR1 IFNG IFNGR1 IFNGR2 IFNLR1 IGDCC4 IGF1R IGF2R IGFBP1 IGFBP2 IGFBP3 IGFBP6 IGFBP7 IGFBPL1 IGHMBP2 IGSF21 IGSF3 IGSF8 IGSF9 IL10 IL10RA IL10RB IL12B IL12RB1 IL15RA IL16 IL17C IL17D IL17F IL17RA IL17RB IL18 IL18BP IL18R1 IL19 IL1B IL1R1 IL1R2 IL1RAP IL1RN IL20 IL20RB IL22 IL22RA1 IL2RA IL31RA IL32 IL33R IL34 IL36A IL36G IL36R IL4R IL5RA IL6R IL6ST IL7 IL7R IMMT IMPA1 ING1 INHBB INHBC INPP1 INPP5D INSL4 INSL5 INSR IPCEF1 IQGAP2 ISLR2 ISM1 IST1 ITGA11 ITGA2 ITGA5 ITGA6 ITGAL ITGAM ITGAV ITGB2 ITGB5 ITGB6 ITGBL1 ITIH1 ITIH3 ITIH4 ITIH5 ITPA ITPR1 JAM2 JAM3 JPT2 KAZALD1 KDR KEL KHK KIAA0319 KIF1C KIR2DL2 KIR2DL3 KIR2DS4 KIR3DL1 KIR3DL2 KIRREL2 KIT KITLG KLB KLK1 KLK10 KLK11 KLK12 KLK13 KLK14 KLK15 KLK3 KLK4 KLK6 KLK7 KLK8 KLKB1 KLRB1 KLRD1 KLRF1 KLRK1 KRT18 KRT19 KRT5 KYAT1 KYNU LACRT LACTB2 LAG3 LAIR1 LAIR2 LAMA4 LAMB1 LAMP1 LAMP3 LAP3 LAT LATS1 LAYN LBP LBR LCAT LCN15 LCN2 LCP1 LDLR LDLRAP1 LECT2 LEFTY2 LEP LEPR LGALS1 LGALS3 LGALS3BP LGALS4 LGALS8 LGALS9 LGMN LHPP LIF LIFR LILRA2 LILRA3 LILRA5 LILRA6 LILRB1 LILRB2 LILRB4 LILRB5 LIPF LMNB1 LMNB2 LMOD1 LONP1 LPA LPCAT2 LPL LPO LRCH4 LRG1 LRIG1 LRIG3 LRP11 LRPAP1 LRRC25 LRRC37A2 LRRC38 LRRFIP1 LRRN1 LRTM2 LSP1 LTA LTA4H LTB LTBP2 LTBP3 LTBR LUZP2 LXN LY6D LY75 LY9 LY96 LYAR LYPD3 LYPD8 LYSMD3 LYVE1 LYZL2 LZTFL1 M6PR MAD1L1 MAMDC2 MAMDC4 MAN1A2 MAN2B2 MANF MANSC1 MANSC4 MAP2 MAP2K1 MAP4K5 MAPK13 MAPK9 MAPKAPK2 MAPT MARCO MASP1 MATN2 MATN3 MAVS MAX MB MBL2 MCAM MCEE MCEMP1 MCFD2 MDGA1 MDH1 MDK MECR MEGF10 MEGF11 MEGF9 MELTF MEP1A MEP1B MEPE MERTK MESD MET METAP1D MFAP4 MFGE8 MGLL MGMT MIA MICALL2 MIF MILR1 MINDY1 MINK1 MITD1 MLN MME MMP1 MMP10 MMP12 MMP13 MMP3 MMP7 MMP8 MMP9 MMUT MNDA MOCS2 MOG MPHOSPH8 MPI MPO MRC1 MRI1 MSLN MSMB MSR1 MSRA MST1 MTHFD2 MTHFSD MTIF3 MTSS2 MTUS1 MUC13 MUC16 MUC2 MVK MXRA8 MYO9B MYOC MYOM2 MZB1 NAA80 NAAA NADK NAGA NAGK NAGPA NAMPT NAP1L4 NAPRT NARS1 NBL1 NBN NCAM1 NCAM2 NCAN NCF2 NCR1 NCR3LG1 NCS1 NECTIN1 NECTIN2 NECTIN4 NELL1 NELL2 NEO1 NEXN NFASC NFATC1 NFE2 NFIC NFKB1 NFKBIE NFU1 NHERF1 NHERF2 NHLRC3 NID1 NID2 NINJ1 NIT1 NIT2 NME3 NMI NMNAT1 NOMO1 NOS1 NOS2 NOS3 NOTCH1 NOTCH2 NOTCH3 NPC2 NPDC1 NPHS1 NPL NPPB NPPC NPTX1 NPTX2 NPTXR NPY NRCAM NRP1 NRP2 NSFL1C NT5C NT5C3A NT5E NTF3 NTF4 NTRK2 NTRK3 NUB1 NUCB2 NUDT16 NUDT2 NUDT5 NUMB NXPH3 OBP2B OCLN ODAM OGA OGFR OGN OLFM4 OLR1 OMD OMG OMP OPLAH OPTC ORM1 OSCAR OSMR OSTN OTOA OTUD6B OXT P4HB PACS2 PADI2 PADI4 PAEP PAFAH2 PAG1 PALM PALM2AKAP2 PAM PAMR1 PAPPA PARD3 PARK7 PARP1 PAXX PBK PBLD PBXIP1 PCBD1 PCBP2 PCDH1 PCDH12 PCDH17 PCDH7 PCDH9 PCDHB15 PCOLCE PCSK7 PCSK9 PDCD1 PDCD1LG2 PDCD5 PDCD6 PDE5A PDGFA PDGFC PDGFRA PDGFRB PDIA3 PDIA4 PDIA5 PDLIM5 PDLIM7 PDZD2 PDZK1 PEAR1 PEBP1 PECAM1 PECR PENK PEPD PER3 PF4 PFKFB2 PGA4 PGD PGF PGLYRP1 PGLYRP2 PGLYRP4 PHACTR2 PHLDB1 PHYKPL PI16 PI3 PIBF1 PIGR PIK3AP1 PIK3IP1 PIKFYVE PILRA PILRB PINLYP PKD1 PKD2 PKLR PKN3 PLA2G10 PLA2G15 PLA2G1B PLA2G2A PLA2G4A PLA2G7 PLAT PLAU PLAUR PLB1 PLCB2 PLEKHO1 PLG PLIN3 PLSCR3 PLTP PLXDC1 PLXDC2 PLXNA4 PLXNB2 PM20D1 PMM2 PMS1 PMVK PNLIPRP1 PNLIPRP2 PNMA1 PNMA2 PODXL PODXL2 POMC PON1 PON2 PON3 POSTN PPCDC PPIE PPL PPM1F PPME1 PPP1R12A PPP1R14A PPP1R14D PPP1R2 PPP1R9B PRAP1 PRCP PRDX1 PRDX2 PRDX3 PRDX5 PRDX6 PRELP PRG2 PRG3 PRKAB1 PRKAR2A PRKD2 PRKG1 PRND PROC PROCR PROK1 PROS1 PRR4 PRRT3 PRSS2 PRSS22 PRSS27 PRSS53 PRSS8 PRTFDC1 PRTG PRTN3 PSAP PSAPL1 PSCA PSG1 PSMD5 PSMD9 PSME1 PSME2 PSMG4 PSRC1 PSTPIP2 PTGDS PTGR1 PTH1R PTK7 PTN PTPN6 PTPRB PTPRC PTPRF PTPRH PTPRK PTPRM PTPRN2 PTPRR PTPRS PTPRZ1 PTS PTX3 PVALB PVR PXDNL PXN PYDC1 PYY PZP QDPR QPCT QSOX1 RAB11FIP3 RAB2B RAB44 RABEP1 RABEPK RABGAP1L RAD23B RALB RALY RARRES1 RARRES2 RASSF2 RBKS RBM17 RBP1 RBP2 RBP5 RBP7 RBPMS2 RECK REEP4 REG1A REG1B REG3A REG3G REG4 RELT REN REPS1 RET RETN RGMA RGMB RHOC RIDA RIGI RILPL2 RLN2 RNASE1 RNASE10 RNASE3 RNASE4 RNASE6 RNASEH2A RNASET2 RNF149 RNF43 ROBO1 ROBO2 ROBO4 ROR1 RPA2 RPE RRM2 RRM2B RSPO1 RSPO3 RTBDN RTN4IP1 RTN4R RWDD1 S100A11 S100A12 S100A13 S100A14 S100A16 S100A4 S100P SAA4 SAMD9L SAT2 SAXO6 SBSN SCAMP3 SCARA5 SCARB2 SCARF1 SCARF2 SCG3 SCGB1A1 SCGB3A1 SCGB3A2 SCGN SCLY SCN4B SCP2 SCPEP1 SCRG1 SCRN1 SCT SDC1 SDC4 SDCCAG8 SDHB SDK2 SEL1L SELE SELENOP SELL SELP SELPLG SEMA3F SEMA4D SEMA6C SEMA7A SEPTIN3 SEPTIN8 SEPTIN9 SERPINA1 SERPINA11 SERPINA12 SERPINA3 SERPINA4 SERPINA5 SERPINA6 SERPINA9 SERPINB1 SERPINB5 SERPINB6 SERPINB8 SERPINB9 SERPINC1 SERPIND1 SERPINE1 SERPINE2 SERPINF1 SERPINF2 SERPING1 SERPINH1 SERPINI1 SERPINI2 SESTD1 SETMAR SEZ6 SEZ6L SEZ6L2 SFRP1 SFRP4 SFTPA1 SFTPA2 SFTPD SGSH SH2B3 SH3BP1 SH3GLB2 SHBG SHH SHISA5 SHMT1 SHPK SIAE SIGLEC1 SIGLEC10 SIGLEC5 SIGLEC6 SIGLEC7 SIGLEC8 SIGLEC9 SIL1 SIRPA SIRPB1 SIRT2 SIRT5 SKAP1 SLA2 SLAMF1 SLAMF6 SLAMF7 SLAMF8 SLC16A1 SLC27A4 SLC39A14 SLC39A5 SLC4A1 SLIT2 SLITRK1 SLITRK6 SLMAP SLURP1 SMAD1 SMAD3 SMAD5 SMOC1 SMOC2 SMPD1 SMPD3 SMPDL3A SMTN SNAP25 SNAP29 SNCG SNED1 SNX15 SNX18 SNX2 SNX9 SOD2 SOD3 SORBS1 SORCS2 SORD SORT1 SOST SPAG1 SPARC SPARCL1 SPESP1 SPINK1 SPINK2 SPINK4 SPINK5 SPINK6 SPINK8 SPINT1 SPINT2 SPINT3 SPOCK1 SPON1 SPON2 SPP1 SPRED2 SPRR3 SPRY2 SPTLC1 SRP14 SRPK2 SSC4D SSC5D ST13 ST3GAL1 ST6GAL1 STAB2 STAM STAT2 STC1 STC2 STK4 STX16 STX4 STX7 STX8 STXBP1 SUGP1 SULT1A1 SULT2A1 SUMF1 SUMF2 SUOX SUSD1 SUSD2 SUSD4 SUSD5 SV2A SWAP70 TAB2 TACC3 TACSTD2 TAFA5 TALDO1 TANK TARBP2 TBC1D17 TBC1D23 TBCA TBCC TCL1A TCN1 TCN2 TCTN3 TDP1 TDRKH TEF TEK TEX101 TF TFF1 TFF2 TFF3 TFPI TFPI2 TFRC TG TGFA TGFB1 TGFB2 TGFBI TGFBR2 TGFBR3 TGM2 TGOLN2 THBD THBS2 THBS4 THOP1 THPO THSD1 THTPA THY1 TIE1 TIGIT TIMD4 TIMM10 TIMP2 TIMP3 TIMP4 TINAGL1 TIPE2 TJAP1 TLR1 TLR3 TLR4 TMED8 TMEM106A TMEM132A TMEM25 TMPRSS11D TMPRSS15 TMPRSS5 TNC TNF TNFAIP2 TNFAIP8 TNFRSF10A TNFRSF10B TNFRSF10C TNFRSF11A TNFRSF11B TNFRSF12A TNFRSF13B TNFRSF13C TNFRSF14 TNFRSF17 TNFRSF19 TNFRSF1A TNFRSF1B TNFRSF21 TNFRSF4 TNFRSF6B TNFRSF8 TNFRSF9 TNFSF10 TNFSF11 TNFSF12 TNFSF13 TNFSF13B TNFSF14 TNFSF8 TNIP1 TNN TNR TNXB TOP2B TOR1AIP1 TP53 TP53I3 TPK1 TPMT TPP1 TPSAB1 TPSD1 TRAF2 TRDMT1 TREH TREM2 TREML2 TRIAP1 TRIM21 TRIM24 TRIM25 TRIM26 TRIM40 TRIM5 TRIM58 TSC22D1 TSPAN1 TSPAN15 TSPAN8 TSPYL1 TST TTF2 TTR TWF2 TXN TXNDC15 TXNDC5 TXNDC9 TXNRD1 TYMP TYRO3 TYRP1 UBAC1 UBE2L6 ULBP2 UMOD UNC5D UPB1 UROD UROS USP28 USP8 UXS1 VAMP5 VAMP8 VASH1 VASN VAT1 VAV3 VCAM1 VCAN VCPKMT VEGFA VEGFB VEGFC VGF VIT VMO1 VNN1 VNN2 VSIG10 VSIG10L VSIG2 VSIR VSNL1 VSTM1 VSTM2L VTA1 VTCN1 VTI1A VWA1 VWC2 VWC2L VWF WARS1 WASF1 WASF3 WASHC3 WFDC1 WFDC12 WFDC2 WFIKKN1 WFIKKN2 WIF1 WNT9A WWP2 XCL1 YAP1 YES1 YJU2 YOD1 ZBP1 ZBTB16 ZBTB17 ZFYVE19 ZP3 ZPR1
